Paper: PMC12707391
Gene lists read by software from the paper's tables and supplementary files (Rummagene). Names were converted to human gene symbols, whatever the organism studied; row order is not kept.

Column: nihms-2117350.nxml--Protein
Genes (6): CACNA2D1, ITGA5, CD47, NRXN1, ITGB1, IGF2R

Column: nihms-2117350.nxml-TABLE_1-Gene_name
Genes (16): LGALS1, CD47, ITGB1, THBS1, EGFR, CACNA2D1, CALU, HSPG2, NPTN, NECTIN2, DAG1, ITGA5, IGF2R, NOTCH2, CALR, CSPG4

Column: NIHMS2117350-supplement-Table_S1-S3_included_as_tabs.xlsx-Table_S1_WT_enriched-Unnamed_0
Genes (486): RPL12, LOXL2, DNAJA1, SSR4, PIGT, COTL1, ACTR3, ANXA6, SCARB1, LRRC17, APP, ERLIN1, EFNB2, GLUD1, TGFB2, IKBIP, TCP1, AP2M1, HSPG2, NOTCH2, F5, MT-CO2, RPS9, DNASE1L1, RPS14, PABPC1, F11R, PLOD3, GUSB, SLC16A3, SNRPA, FBN1, ERO1A, FKBP14, MET, SLC3A2, PTBP1, CCT5, PGK1, EIF2S1, FLNA, RPLP0, SUN1, MIA3, RPS18, CNTNAP1, PLD3, CCT4, RPS5, SEC61A1, CANX, HNRNPA2B1, CACNA2D1, RPSA, HNRNPA3, RPL7, COXFA4, WDR1, RPL36, FSCN1, TMX3, VDAC3, SIGMAR1, SURF4, OSMR, RPS11, MESD, PODXL, LGALS3BP, TBCB, RUVBL1, HK1, TWSG1, SLC44A2, RPL5, P4HA2, NEGR1, DDX5, PLOD2, ACLY, RPL14, PKM, NRP2, NID1, MCM3, MYDGF, SERBP1, RPL21, SLC2A3, DBN1, CCN2, RAP1B, HNRNPA0, ITGB3, DCBLD2, CALD1, TXNDC5, PEDS1-UBE2V1, SLC43A3, ANXA11, NT5E, EIF4A3, GNB1, HSP90B1, H2BC15, PFN1, SRSF3, HM13, NCSTN, NCEH1, VIM, COMT, LMAN1, ECE1, KIRREL1, ITGAV, EWSR1, EEF1A1, BCAM, GAPDH, HBD, ITGA5, ALCAM, OSTC, UCHL1, CD274, COL5A2, HSP90AB1, HSPA9, SSR1, RCN2, LAMC1, RPL11, CHID1, ARF4, FKBP10, MICB, ITGA7, CLDN11, FSTL1, DDX3X, RPL26, MYADM, RPS7, SLC2A1, NRXN1, CALU, HNRNPU, SLC25A3, ERLEC1, ERH, TAGLN, U2AF1, PDIA3, ACACA, CDCP1, CCT7, CLDND1, SPCS3, IQGAP1, XRCC5, CCT8, PSMC1, TAGLN2, LASP1, TMED10, RTN4, FZD7, STT3A, NME1-NME2, SLC25A6, ERP29, PDIA4, ENO1, TAF15, THY1, ALDOA, ATP2A2, ACTN1, PGAM1, YWHAQ, BST1, FZD2, RPS6, SEC63, BTN2A1, HNRNPA1, DDOST, RPL35A, MSN, KHDRBS1, GNAI3, RPL35, RPL3, H2BC11, DHCR7, SUSD5, VDAC2, SEC22B, SLC7A5, EEF1G, ERGIC1, CLTC, CD99L2, TMED9, RPS24, ERGIC3, CD47, PLG, RPN2, THBS1, VCAM1, SLC25A5, RACK1, ERP44, SFXN1, CAV1, CALR, RPS16, ANXA1, KHSRP, HNRNPH1, TUBA4A, ANPEP, HNRNPC, HSPA8, MYL12A, P4HA1, CDC37, DAG1, TOR1A, IGFBP7, HSPA1B, MCAM, SERPINH1, LOX, HYOU1, CYBRD1, CD9, P3H1, CRELD2, FLNC, MATN2, ITGB1, RPL10A, PSME3, EPHA5, DAD1, EIF3D, CAP1, LRRC59, RPN1, ZYX, CORO1C, PRNP, CSPG4, TRIM28, LBR, RPL17-C18orf32, TMED4, TMEM47, NPTN, F3, XRCC6, COLGALT1, HNRNPDL, PLAUR, PLXNB2, RPL18A, SLC38A2, RPS27A, CSRP1, RPL4, PTK7, HSPE1, NUCB2, ICAM1, DHX9, TMEM43, CLTA, KRT7, CCDC47, PTPRK, H2AZ1, TMEM109, EGFR, PRKCSH, RCN1, SLC1A5, CD151, DSC3, CCN1, ERLIN2, CLCC1, HNRNPM, EFNB3, EIF5A, SIL1, NENF, RCN3, DDX39B, CEMIP2, ASPH, TOR1AIP1, ADAM10, COL4A2, CACYBP, TGFBI, FBLN2, SLC16A7, OCLN, RHOC, PPIB, HNRNPK, DDX17, RPL34, SEC11A, MPZL1, RPS3A, DNAJC10, ACTN4, ITGA4, CD55, MYH9, LAMB1, SLC39A10, TSPAN14, PRDX4, ITGA6, CKAP4, PLOD1, PVR, CCDC80, MATR3, CYB5B, MRC2, PGRMC2, HMOX2, EPHA2, SEC61B, SYNCRIP, TMED7, PRDX3, CNN2, EPRS1, MEST, GPAA1, AHCY, MME, TMX1, LHFPL2, FERMT2, FLNB, RPL28, RAC1, UGGT1, EEF2, YARS1, PPIA, RPS3, MYL6, LGALS1, EDIL3, HSPA5, RPL37, PHB1, CD109, STT3B, CFL1, SSRP1, EIF4A1, RPS8, MANF, MMP14, ANXA7, HSPA13, MOXD1, ADAM9, PTPRG, GALNT2, PRSS23, CADM1, RPL24, KRT18, ADPGK, HSP90AA1, MOGS, EPHB2, HACD3, CD44, NAP1L1, MDH2, TUBB, SERPINE1, DHX15, CDH2, DNAJB11, GPX8, PRPF38B, PSMC2, IL1RAP, PROCR, LMNB1, RPL7A, CXADR, GANAB, PAICS, P4HB, FUS, LMF2, HNRNPL, COL11A1, MAGT1, STIP1, U2AF2, FN1, RPS2, HNRNPD, RAB13, TPI1, P3H4, PCBP2, ATP5F1A, HNRNPR, ATP1A1, NECTIN2, HNRNPAB, VLDLR, HSPD1, IGSF8, TXNDC12, EFNB1, SRSF7, ROBO1, CAVIN1, ERAP2, YWHAG, ATP1B1, TFRC, HNRNPUL2, CD59, PFKP, PRDX1, CCT6A, FKBP9, EMC1, SPTBN1, ANXA2, CRTAP, SNRPD2, TUBB4B, COL5A1, SUPT16H, NRP1, CDH13, RPL15, YWHAZ, CD58, IGF1R, MICA, RPL23, PDLIM5, PSMD2, RPS10, VDAC1, PRKDC, DSG2, ITGA3, JAM3, RPL27, ADAM17, COL18A1, IGF2R, LDHA, UGDH, RPS4X, PDIA6, HNRNPH3, CADM4, RAN, SLC39A14, KPNA2, PCYOX1, CDH4, MLEC, CS

Column: NIHMS2117350-supplement-Table_S1-S3_included_as_tabs.xlsx-Table_S1_WT_enriched-Unnamed_11
Genes (249): GOT2, CD46, PIGS, LMNA, G6PD, GFRA1, AXL, PHGDH, CDC50A, NUCLEOLIN, H1-4, RPL6, RPS12, RPL23A, SDF4, TOR1AIP2, ATP1B3, COL1A1, RPL19, G3BP1, AMIGO2, ZCCHC17, KRT6B, CHCHD3, ACTG1, FLG, SRSF4, H1-0, RPL13, SRRM2, RAB3B, B2M, SORT1, APMAP, PTGFRN, FKBP7, SUB1, SFPQ, CAPZB, RPS27L, SLC25A11, KRT1, SRSF9, RBMX, VCL, RECK, AHNAK, PSMA6, KRT17, S100A11, ARGLU1, VTN, TUBA1C, GSTP1, SLC16A1, DDR2, RALY, RPS26, IL6ST, TOR1B, ANTXR1, NOMO2, TMED3, ARL6IP5, NONO, BSG, SCAMP4, EBP, VKORC1, KRT16, RPL8, DDX21, TKT, KRT13, RPL30, CNPY3, MFGE8, KRT5, TENM3, BCAP31, TPM3, YWHAH, NEO1, DSTN, RPL37A, ATP6AP1, TLN1, FBLN1, GXYLT1, CLIC1, SRRM1, RPL31, RPL10, TUFM, PC, GNAI2, CASP14, LDHB, SPARC, RPL32, LRPAP1, RPS15A, P3H3, PRDX2, DSP, ACTB, COL6A1, TALDO1, KRT80, G3BP2, ARF3, RPL27A, FBL, HLA-A, CDH6, ABHD12, PPP1CA, ATP5F1B, SHMT2, KRT6A, KRT78, MAP1B, CCT3, HMGN2, CDC42, CDH11, HSPB1, H1-5, RRAS2, SERPINB4, JAGN1, ITGA2, POGLUT3, RPL29, PPP2R1A, RAB7A, SNRNP70, RPL18, DPY19L1, KRT10, RRBP1, KRT77, PTDSS1, DSG1, TOP1, PARK7, TUBB6, TMEM33, ALB, KPNB1, RPL36A, H2AX, SLC39A6, VCP, CAPNS1, HACD2, PALLD, NPM1, TXN, HNRNPUL1, EIF3A, ULBP3, ELAVL1, RNH1, TES, AARS1, MIF, SEL1L, MAP4, UBA1, SAR1A, TPM4, TUBA1B, FHL1, STRAP, SERPINC1, RPS25, CNN1, TOP2A, TM9SF3, CLPTM1, PLAU, PA2G4, PEBP1, YWHAB, ARPC2, IMMT, DPYSL3, HLA-B, P3H2, TUBB2A, SRSF11, KRT2, SND1, RBM39, CYB5R3, HSD17B12, CAPRIN1, HRNR, PARP1, YWHAE, PRSS1, TECR, RPS13, CD81, RPL13A, LUC7L2, TMED2, GDI1, HMGA1, CCT2, COL8A1, JUP, EIF3L, ANXA5, PLEC, GNG12, ACTA2, TRA2B, ADGRL2, GARS1, OCIAD2, DSC1, ANTXR2, PHB2, ALDH8A1, KRT14, CAPN2, MCCC1, FKBP1A, HLA-C, KRT9, RPL22, AP2B1, EZR, RRM1, DDX46, RAB11B, FUBP1, TMTC3, RTCB, LNPEP, RAB1A, RPS19, FLG2, DCD, SRPRB, CCDC134, SREK1IP1

Column: NIHMS2117350-supplement-Table_S1-S3_included_as_tabs.xlsx-Table_S2_ΔGAG_enriched-Unnamed_0
Genes (398): EFNB2, RHOC, RPL30, HNRNPA0, ADGRL2, ATP1A1, MCAM, ASPH, NPTN, CS, TMX1, BST1, HK1, HSP90AB1, RPL34, CNTNAP1, NENF, PRDX3, LMF2, ATP2A2, H2BC15, MAGT1, ROBO1, STT3B, SEC61B, RAN, TWSG1, PFN1, DDX5, PTPRK, TOR1B, RPS27A, IL1RAP, PEDS1-UBE2V1, THY1, IQGAP1, HNRNPC, ANXA2, CAV1, IKBIP, CADM1, CRELD2, RCN1, CCT6A, IGF2R, DDOST, EMC1, HM13, P3H1, TCP1, CSRP1, COL5A1, SLC39A10, TGFB2, DDX3X, IGF1R, EPHA5, TAGLN2, PRKCSH, CKAP4, MANF, RBMX, MEST, ECE1, MYL6, ITGA4, ITGAV, RPS7, VIM, RPN1, GNB1, RPS9, SSR1, PCBP2, HNRNPUL2, SLC25A5, HSPA13, RPS6, CACNA2D1, MYDGF, DSC3, WDR1, SIL1, GXYLT1, DDR2, IGFBP7, ADAM9, YWHAQ, PCYOX1, FBLN2, RAC1, TMEM43, TFRC, DNAJB11, RPS10, RTN4, EWSR1, ITGA6, SCARB1, DHX9, RPS16, PRSS23, COXFA4, FKBP7, LAMB1, TBCB, TOP1, HSP90B1, ERAP2, SEC63, CCT8, NECTIN2, RPL12, UCHL1, SLC25A6, SSR4, HACD2, MMP14, RPL14, SLC1A5, RPL37A, PVR, ADAM10, F5, HNRNPM, CCN2, SYNCRIP, KRT7, SUSD5, EFNB1, SPCS3, CRTAP, HNRNPDL, SLC44A2, SLC2A1, TOR1AIP1, LOXL2, BTN2A1, IGSF8, ITGB1, RACK1, ANXA1, MIA3, ERGIC3, ACLY, SERPINE1, SEC22B, PDLIM5, ENO1, DAD1, CCDC47, RPL17-C18orf32, PLD3, RPL24, RPS27L, ATP1B1, MESD, RPL18A, GAPDH, RPL3, TMED10, FLNB, HBD, TMEM109, RPL5, TMED7, CSPG4, CAPN2, ADAM17, TUBB2A, COMT, UGDH, RPL36, NID1, MYADM, ERP29, RPL28, APP, DPYSL3, EGFR, RTCB, SIGMAR1, LMAN1, CADM4, CD55, CCDC80, FSCN1, CLCC1, HYOU1, ICAM1, NRP1, CLDND1, PRDX1, MSN, RPL11, CNN2, SNRPD2, ALDOA, EPHB2, RPS3, ERP44, SRPRB, PPIB, CEMIP2, H2AZ1, P4HA1, SLC3A2, FKBP9, EDIL3, TGFBI, HNRNPU, TMX3, NT5E, HSPD1, HSPA5, CD99L2, PSMA6, COTL1, LAMC1, CFL1, NME1-NME2, H2BC11, NOMO2, FKBP10, MCM3, RCN3, CALU, SLC16A3, GUSB, MOGS, HNRNPR, TXNDC12, RPS3A, ITGA5, RPL21, HSPA8, CCT7, CD9, PPIA, DAG1, EPHA2, RPL26, PLXNB2, PDIA4, TMEM47, FKBP14, PGRMC2, CYB5B, GPX8, PDIA6, YWHAG, CDCP1, LRRC59, HNRNPL, CLPTM1, TUBB, PLOD3, PLOD1, EEF1G, RPS5, PHB1, NEGR1, CD109, SLC16A7, PLOD2, THBS1, ANXA11, HNRNPK, CANX, MT-CO2, CDH4, TSPAN14, ALCAM, PTK7, ADPGK, TMEM33, PTBP1, SLC7A5, TXNDC5, HNRNPA1, BCAM, NCSTN, KPNA2, UGGT1, SURF4, ERLIN2, PRNP, PRKDC, SEC61A1, P4HB, CDH2, ITGA2, RPN2, TAGLN, SUN1, COL11A1, F3, TRIM28, RPS14, STT3A, RPS11, FLNA, CALR, ITGA7, NOTCH2, CD59, DSG2, XRCC6, CD44, PDIA3, RPL7A, HNRNPH3, NRXN1, LGALS1, RPL7, CD47, CLDN11, TOR1A, NRP2, FN1, KHSRP, DPY19L1, SRSF11, RPL10, PTDSS1, RPS8, KIRREL1, GPAA1, FBL, ERGIC1, NUCB2, LDHA, VCAM1, PRDX4, ERLIN1, GANAB, CCN1, RPS2, NEO1, MOXD1, RALY, NCEH1, RPL10A, EEF1A1, SFXN1, PSMD2, SERPINH1, PIGT, SLC38A2, FSTL1, SLC39A14, PTPRG, OCLN, P3H4, MET, PROCR, RPL23, PLAUR, CD274, COLGALT1, CXADR, MLEC, RPS18, NUCLEOLIN, JAM3, RPS12, CDH13, TUBB4B, RAP1B, PABPC1, PKM, MDH2, MPZL1, CDH6, ACTN4, ANXA6, DCBLD2, TMED9, MATN2, VDAC3, CLTC, CLIC1, HNRNPAB, MATR3, GALNT2, COL5A2, HACD3, F11R, TMED4, STIP1, ITGA3, P4HA2, ERO1A, COL18A1, RCN2, LOX, OSMR, ERLEC1

Column: NIHMS2117350-supplement-Table_S1-S3_included_as_tabs.xlsx-Table_S2_ΔGAG_enriched-Unnamed_11
Genes (337): JAGN1, SERPINB4, RRBP1, RPL18, RNH1, PRSS1, TUBA1B, RPL22, PEBP1, EEF2, SLC2A3, RPL13, TECR, ATP6AP1, VKORC1, HNRNPD, TAF15, ANTXR2, CALD1, SLC39A6, VDAC2, VLDLR, RPL31, HLA-C, TRA2B, PGK1, ARGLU1, ZCCHC17, CD81, TOR1AIP2, EIF3A, YWHAZ, SPTBN1, AXL, GNAI3, KPNB1, OSTC, CDC42, PSME3, TMED3, SORT1, HSPA1B, CCT4, PIGS, CDC37, RPS15A, MIF, COL8A1, GSTP1, TPM3, LMNB1, CD46, RPL35A, RPL32, CNN1, PRPF38B, YARS1, ATP1B3, U2AF1, LGALS3BP, SRSF4, COL6A1, FHL1, KRT14, MAP4, SNRNP70, PHB2, HSD17B12, DBN1, B2M, PPP1CA, PSMC2, SRSF7, KRT6B, HSPE1, RPLP0, DDX46, PSMC1, LBR, JUP, RPL36A, RRAS2, GOT2, CAPZB, SRSF3, PRDX2, SEL1L, FKBP1A, KRT78, ALDH8A1, PGAM1, COL1A1, DSP, MAP1B, SSRP1, HSPA9, IL6ST, HSPB1, TUBB6, TMTC3, P3H2, STRAP, PLEC, RAB11B, HNRNPUL1, CD151, EIF3L, PA2G4, CAPRIN1, SLC25A3, DHCR7, NPM1, UBA1, RPL37, PPP2R1A, RECK, EBP, G3BP1, RUVBL1, OCIAD2, FLG, AHCY, PFKP, PTGFRN, LRRC17, G6PD, SERPINC1, SND1, RPL19, DNASE1L1, DNAJC10, BSG, GDI1, KHDRBS1, SRRM2, SRRM1, PODXL, APMAP, MYH9, VTN, TLN1, ACTN1, MICA, SUPT16H, PLAU, RPS25, SLC43A3, ALB, ARF3, MRC2, TPM4, ABHD12, RPL23A, DDX21, HRNR, LDHB, TMED2, RPL13A, PHGDH, PAICS, PALLD, EFNB3, KRT1, HSP90AA1, VCP, TXN, SLC16A1, SLC25A11, MFGE8, SDF4, LUC7L2, KRT10, AP2B1, VDAC1, CHID1, P3H3, ACTG1, RPS19, FZD2, KRT77, EIF4A1, KRT6A, EIF5A, LHFPL2, YWHAE, SNRPA, HSPG2, RRM1, NONO, FERMT2, ATP5F1A, ERH, S100A11, HNRNPA3, RPS26, TUBA4A, SHMT2, SPARC, RPL27, CAP1, LMNA, PC, KRT16, SUB1, IMMT, CHCHD3, ATP5F1B, RPL29, DCD, ZYX, HLA-A, G3BP2, DSC1, KRT17, U2AF2, RPS4X, SCAMP4, H2AX, DSTN, HNRNPH1, RPL4, TES, GLUD1, SRSF9, RAB3B, CYBRD1, ACTA2, EZR, CLTA, FLNC, HLA-B, CASP14, ITGB3, CAVIN1, KRT13, MYL12A, CCDC134, PARP1, GARS1, KRT18, EIF3D, RPSA, RAB13, ANXA5, ARPC2, AMIGO2, EIF2S1, FLG2, ANXA7, MME, H1-5, AP2M1, LRPAP1, MICB, CCT2, RPL27A, YWHAH, EPRS1, BCAP31, ARF4, FBLN1, CD58, CAPNS1, KRT9, EIF4A3, RPS24, ELAVL1, COL4A2, SREK1IP1, DNAJA1, LNPEP, SFPQ, DSG1, CYB5R3, ANPEP, SEC11A, SERBP1, KRT80, KRT5, TKT, AHNAK, ANTXR1, TALDO1, VCL, CORO1C, ACTR3, YWHAB, TENM3, POGLUT3, XRCC5, HMOX2, FZD7, TUFM, CNPY3, HMGA1, MCCC1, SAR1A, AARS1, RAB1A, GNAI2, ACACA, RPS13, TPI1, RBM39, CCT3, GFRA1, NAP1L1, ULBP3, ARL6IP5, HMGN2, FBN1, TUBA1C, CDH11, RAB7A, HNRNPA2B1, KRT2, RPL15, FUS, RPL8, ACTB, DHX15, PLG, TM9SF3, LASP1, DDX17, TOP2A, H1-4, RPL35, FUBP1, CACYBP, CDC50A, GNG12, CCT5, H1-0, PARK7, RPL6, DDX39B

Column: NIHMS2117350-supplement-Table_S1-S3_included_as_tabs.xlsx-Table_S3_HEPcompeted-Unnamed_0
Genes (86): CCDC80, ERH, RAB1A, GUSB, CDC37, MCM3, TUBA4A, CCN2, MICB, FZD7, TSPAN4, IGF1R, EFNB3, EFNB1, TECR, PLXNB2, PSME3, GDI1, ITGA7, EWSR1, CAVIN1, PRSS23, HNRNPA3, DNAJA1, CYB5B, PPP2R1A, SSRP1, CLTA, COL5A2, PTPRK, PSMC1, SRSF9, TBCB, PARK7, LGALS3BP, DSTN, TUBA1C, KRT6B, EPRS1, ACTG1, STRAP, PDLIM5, GALNT2, CD151, FZD2, U2AF1, NOTCH2, YWHAB, MIA3, LBR, GNAI3, LHFPL2, DNASE1L1, RPS24, PAICS, PLG, VDAC2, SRSF3, KHDRBS1, SFXN1, MME, PSMC2, NPTN, NEGR1, KPNA2, CCT4, ANPEP, HNRNPDL, CCT5, RUVBL1, ERGIC3, ERLEC1, G6PD, EIF4A3, EIF3L, GLIPR1, PCCA, CDC50A, YARS1, EIF2S1, TPM4, ANXA7, PTPRG, EIF3D, SLC25A3, KRT78

Column: NIHMS2117350-supplement-Table_S1-S3_included_as_tabs.xlsx-Table_S3_HEPcompeted-Unnamed_11
Genes (669): COL4A2, SEC11A, HNRNPR, KRT13, DPY19L1, CDH13, ITM2B, TMX1, ADAM17, SUPT16H, DCD, EBP, HNRNPD, VCP, RPS5, LMF2, HYOU1, CAPN2, SDF4, OSMR, TCP1, PFN1, OCIAD2, RPL10, MFGE8, TPM3, CAV1, HNRNPA2B1, TXNDC12, H1-0, ACACA, YWHAE, SUN2, RPL19, LAMB1, GANAB, SERPINE1, FLG2, COL8A1, ZCCHC17, RPL10A, IGFBP7, TLN1, GXYLT1, LRRC59, SNRPD2, PLAUR, RPL30, G3BP1, TMEM47, SLC25A6, FLNB, NRP2, DDX21, PRKDC, NAP1L1, MSN, CORO1C, GSTP1, SLC25A11, SRSF7, HSPD1, CDC42, TFRC, ATP5F1A, RPL32, LGALS1, PLOD1, SLC2A1, RAB11B, H1-4, TMEM109, CD81, ITGB3, AMIGO2, RRAS2, RPS3, ARF4, RPL6, RPS11, RPL36A, ANTXR2, GFRA1, AHNAK, GOT2, RPL18, CHID1, PHB2, MYH9, F3, CD58, TOR1A, CSPG4, MAGT1, SEC61B, PKM, COMT, CADM4, UBA1, PDIA6, HNRNPK, MDH2, ITGAV, LMAN1, CLIC1, RAB13, RTCB, RALY, PA2G4, SEC61A1, SUN1, HNRNPC, ITGA3, NUCLEOLIN, SPCS3, HSP90AA1, RBMX, SFPQ, JUP, JAGN1, PGK1, NRXN1, SLC43A3, CNTNAP1, LRPAP1, HSP90B1, RPL15, RPL4, FUS, TENM3, HSPB1, ATP2A2, TGFBI, MESD, RPL34, TXNDC5, ITGA6, FSCN1, ADPGK, RPL11, ENO1, KRT17, RPL21, SEC22B, H1-5, VDAC3, RPS14, TUBB6, SRRM1, SLC25A5, CKAP4, SUSD5, SLC16A7, IL1RAP, AHCY, AP2B1, RCN1, HSPA8, PRKCSH, TES, NID1, PRPF38B, CCDC134, MPZL1, RPL3, TSPAN14, KRT1, CCT6A, PRDX1, TRIM28, TAGLN2, RPL37A, KRT9, MYADM, RPS19, CD46, HBD, RRM1, LDHB, ANXA6, LOX, ACTR3, MANF, RPL23A, YBX1, RPL18A, HSPA5, PGAM1, HRNR, GPAA1, KRT5, CCDC47, TUBB2A, ANTXR1, SIGMAR1, DSG2, RPS3A, AP2M1, TAGLN, RPL28, DDX46, TUBB4B, APP, FLNC, UCHL1, CHCHD3, SREK1IP1, HNRNPAB, SLC39A6, B2M, TMED10, FGB, TUBB, RTN4, MOXD1, SORT1, CAPRIN1, NCSTN, MYL12A, TPI1, XRCC5, SERBP1, NECTIN2, CDH6, KRT80, PALLD, DSG1, SAR1A, G3BP2, RBM39, RPS26, KRT14, DAG1, TOR1AIP1, BSG, IGSF8, EEF2, CDCP1, CD55, RPS15A, PLD3, CNN1, RPS6, P3H1, MATN2, MATR3, COL6A1, FKBP9, RPS4X, YWHAZ, HNRNPUL1, SRSF11, RPS2, PCYOX1, FERMT2, RPL22, RPL27A, DBN1, EPHA2, KRT16, DHCR7, RCN3, COL5A1, HSPE1, PLS3, DSP, EIF3A, DDX17, SND1, CACYBP, PPP1CA, CD9, CFL1, HSPA9, PTDSS1, ARL6IP5, LMNB1, LASP1, TMED4, ALCAM, IGF2R, CRTAP, H2AX, HNRNPA0, ACTN4, DHX9, CACNA2D1, VTN, TMTC3, ALDOA, SLC16A3, EPHA5, MAP4, CADM1, PRDX3, NCLN, COTL1, DDOST, FBL, PPIA, POGLUT3, LNPEP, CDH11, TWSG1, PABPC1, AARS1, STIP1, HNRNPL, NME1-NME2, PSMD2, ERAP2, EDIL3, CLDN11, RPLP0, NOMO2, ALB, PDIA4, YWHAG, PRDX2, TALDO1, GAPDH, CAND1, RECK, S100A11, ADGRL2, THSD4, ATP1B1, HNRNPA1, HMOX2, PARP1, TMED2, ERGIC1, FKBP14, RPN2, ANXA2, ELAVL1, RPL27, ANXA5, DHX15, SLC2A3, ATP6AP1, RPL37, YWHAH, CCT7, ERO1A, P3H4, CLDN1, PODXL, KRT10, P4HA1, MLEC, GNAI2, SERPINB4, CD59, PTGFRN, NUCB2, GARS1, NPM1, PLOD2, RPL5, SUB1, PGRMC2, ROBO1, DDX39B, BST1, FUBP1, SLC16A1, PRNP, ERLIN2, HNRNPUL2, MT-CO2, POFUT2, HSP90AB1, HLA-C, SLC3A2, SCARB1, CAPZB, OCLN, CLPTM1, TGFB2, RAB3B, CLTC, NONO, SEC63, H2AZ1, MCAM, RPL12, LDHA, PLOD3, WDR1, MICA, XRCC6, EMC1, ATP5F1B, COLGALT1, HSPA1B, RPS12, TKT, FKBP10, HMGN2, TOP2A, EMILIN2, THBS1, THY1, VLDLR, SIL1, ADAM10, SEL1L, LAMC1, RPN1, RPS16, ITGA4, KPNB1, SLC39A7, P3H3, DNAJC10, SERPINH1, MIF, PCBP2, PHB1, EIF4A1, ABHD12, NCEH1, IKBIP, RPL35, KIRREL1, PRDX4, RPL14, CD99L2, KRT2, ERP44, PRSS1, RPL24, SLC38A2, FLNA, YWHAQ, SPTBN1, CYBRD1, NT5E, ANXA11, EEF1A1, P4HA2, MEST, PDCD6IP, SNRNP70, DCBLD2, SHMT2, RPL26, KHSRP, ACTN1, PIGS, CDH2, EEF1G, GNB1, EZR, TOP1, APMAP, SLC39A10, NRP1, ATP1A1, VKORC1, TOR1AIP2, KRT18, FBN1, PDIA3, ICAM1, SSR1, ALDH8A1, DDR2, FKBP1A, SLC39A14, HNRNPM, DDX3X, DSC1, HACD2, ERP29, MCCC1, FLG, SLC44A2, TAF15, ARF3, HSPA13, VCAM1, MET, HSD17B12, DNAJB11, TMED7, HK1, SLC1A5, RPL23, CCT3, PEDS1-UBE2V1, CD274, PHGDH, TM9SF3, MAP1B, ARGLU1, FBLN2, JAM3, CNN2, TUBA1B, CS, PDGFRB, CALU, SLC4A7, RPL8, IMMT, BCAM, CDH4, KRT6A, COL18A1, RPL7, SURF4, PROCR, PFKP, PTK7, RPL35A, ACTB, CYB5R3, TMED9, CCT8, CALD1, DDX5, RAP1B, ADAM9, HNRNPH3, SYNCRIP, HNRNPF, CASP14, SRPRB, ERLIN1, RCN2, ECE1, SCAMP4, RACK1, STT3A, SPARC, STT3B, PPIB, VIM, F11R, GPX8, HSPG2, CALR, SLC7A5, TMEM33, RPL31, PXDN, CD47, RPS25, RPS27L, COL11A1, RPSA, RPS10, EPHB2, RNH1, EIF5A, P4HB, ACLY, CCN1, VDAC1, ITGA5, PVR, PSMA6, RAB7A, RPS13, MRC2, RPS7, EFNB2, RRBP1, FKBP7, TMX3, TUFM, TMEM43, EGFR, RPS8, CAPNS1, FBLN1, IL6ST, SSR4, FSTL1, CXADR, MMP14, TRA2B, ASPH, SNRPA, AXL, RPL13A, CNPY3, RAC1, PC, FHL1, MYL6, H2BC11, CSRP1, COXFA4, TXN, UGGT1, HM13, SRRM2, TMED3, PEBP1, RHOC, CD44, RAN, LRRC17, NENF, HNRNPU, HLA-B, BTN2A1, MOGS, CRELD2, U2AF2, PTBP1, P3H2, RPS27A, LUC7L2, ANXA1, KRT7, GNG12, PIGT, ATP1B3, HMGA1, VCL, LOXL2, TOR1B, OSTC, F5, HNRNPH1, CCT2, PLEC, DPYSL3, LMNA, GLUD1, RPL17-C18orf32, RPL7A, MYDGF, KRT77, ACTA2, CLCC1, SERPINC1, CD109, NEO1, CEMIP2, DAD1, ULBP3, IQGAP1, H2BC15, ZYX, RPL13, FN1, PLAU, RPS9, ITGA2, RPL29, SRSF4, RPL36, ARPC2, DSC3, CAP1, HLA-A, CLDND1, ITGB1, BCAP31, HACD3, RPS18, CANX, COL1A1, UGDH
